Paper: PMC9063329 (part 1 of 5)
Gene lists read by software from the paper's tables and supplementary files (Rummagene). Names were converted to human gene symbols, whatever the organism studied; row order is not kept.

Column: 12864_2022_8525_MOESM6_ESM.xlsx-profile16_mRNA-Unnamed_10
Caption: We investigated the DE-mRNAs in breast muscle at E12, E17, D1, D14, D5**6**  Additional file 6: Table S6. The circRNAs and mRNAs identified in profile 16
Genes (741): PTPN7, PPP1R27, PHKG1, RPL34, ENTREP1, MBNL2, VDAC1, PIM3, PFKFB3, ADAMTSL2, ARHGEF11, SIRAL1, COPS3, KLHDC2, RPS6KA3, APOA1, TRIM63, LONRF3, RNF213, TMEM59, SLC25A43, RHPN1, PROSER2, IKZF1, FBXW4, JAK3, STK38, PRKCH, CD74, ROGDI, TAF5L, GGA1, CTSA, RHOC, NFATC1, AGTPBP1, DENND4A, ESYT3, EDN2, HSP90AA1, CFTR, LGALSL, MYF6, REXO2, NRG1, FBXL15, IRF1, COL28A1, SLC35G1, EEF1A2, KCTD21, ATF4, CORO1C, CYTH4, CCT4, MAPT, TAPBP, PGF, COPS5, BLCAP, VWF, FBXL4, USP2, CD38, RHOBTB3, MED20, ARHGEF37, ULK1, SBDS, USP53, DERA, ACOT11, CHCHD7, PDCD4, KCTD20, LITAF, FYCO1, AGL, RNF103, MBNL1, RNF11, SPRTN, UBA3, TBC1D9B, PDE4D, TMEM63A, CDC42EP3, SMIM12, RB1CC1, ZFAND6, EXOSC1, GLP2R, GAPDH, BAG3, ASB11, HCFC2, AMPD1, ZNF335, ABAT, PAK1, CDKAL1, DYM, ADHFE1, COQ9, CLU, FBXO32, SELENOO, NT5C1A, UBL3, SLC37A4, CYP8B1, FASTK, ZNF366, YIPF7, PDE7B, ABRA, ANO5, CLIP4, EXTL1, P2RY2, PRKCA, IL12RB2, RGS5, RRAGC, IL18R1, INSYN2B, NOS1, C7orf25, AK1, C7, MYOM2, NTMT1, MYO15A, PLEKHH3, MAP2K3, ZBTB20, SPAG9, CHAD, SNX17, NTSR1, ASB5, LRRC30, KLHL22, SLC16A10, NFIL3, TNK2, NR1D2, ARHGEF10L, PUDP, SREBF1, CASQ2, NUB1, SGMS2, PKM, MAP3K4, EEF2, CWC15, KLF13, DAGLB, KDM7A, CEBPB, ATP2B4, VCPIP1, TBC1D15, DES, PGAM1, MFHAS1, FBXO40, YIPF1, HYCC1, ECPAS, TXK, CTSB, PLCXD2, PIK3R4, PPP1R3D, ZNF365, LGALS2, ALDH1A1, ADSS1, NLRC5, HK1, TRAPPC12, PISD, SGK1, RTN1, R3HDM4, IRF7, RNF139, ATG2B, KLHL38, SLN, RC3H2, NR4A2, VPS37A, SMG1, ASB2, ATF3, MAD2L2, XDH, KLHL6, CORO6, DCAF6, MYOM1, CREM, TSPAN13, MFGE8, PGM2L1, DRAM1, TOM1, ACSM4, KBTBD4, HIBADH, PIAS1, TESK2, LINGO1, ACTA1, PCOLCE2, PIGF, RILP, IMPG2, TAP1, HACE1, PXK, TOB2, PINK1, VPS37C, OGDH, PDLIM5, OVCH2, FHOD1, HIPK2, CCNE1, DCSTAMP, MAP3K20, STAT4, CPSF6, HNRNPR, MYOZ1, CAPN3, DVL1, TSC22D3, MYH11, CPEB3, MARF1, JADE1, RAD23A, OSGIN1, SLC25A12, USP15, MDH2, KBTBD12, EPM2A, BTBD2, TRDN, SCRN3, P2RY14, AQP3, ZC3H12A, ZBTB46, GPR65, ASB14, PHYH, TMOD4, TULP1, UBXN2A, SQSTM1, MYLK2, PRDM4, GLRX, BHLHE40, DNAJB4, ABCA3, INSYN1, COX14, JCHAIN, NR4A3, MOCOS, SLC41A1, TNFRSF21, USP19, ATG9A, RPL5, NPR3, FXR1, B2M, MTX2, FSD2, UBAP1, AP5Z1, FHIP1B, KLHL21, OSER1, NDUFS3, RYR3, TMEM50B, HBS1L, ARMH3, THRAP3, CANT1, BEST3, EPN3, SYNM, EXOC6, PRKAG1, EEF1B2, CYP27A1, SAR1B, SLC16A1, FMO4, TAP2, CLOCK, IDE, COX17, IL10RA, DNASE1L3, ABCF3, ADRM1, SLC46A3, WBP1L, RETREG1, MRPL34, SELE, USP4, MRC1, TESK1, ILRUN, DNAJB13, BPGM, PLEKHM2, RPS15, GLS, TFEB, MAPRE2, FBXO48, SLCO2B1, MIEF2, C11orf96, ANKRD10, ALKBH5, OSBP2, PHKA1, GTPBP3, RASSF5, POPDC3, TLK2, HECTD2, AGPAT5, MTF1, FOXP1, RRAGD, GNA13, CHAC1, NFASC, SAP30L, IRF2, MYOF, ANTKMT, NPEPL1, GSN, KL, DDX5, LRRC57, LSMEM1, FN1, CRYL1, EOMES, SASH3, PLA2G4F, SAT1, NFKB2, DPF3, B3GALNT2, ZBTB16, MRPS26, DNAJB2, ASB10, SBK2, NRAP, CDK5RAP2, FARSA, ACKR2, SYTL3, LNPEP, HERPUD2, PODN, ATG16L1, ADRB2, ATP5F1C, CDKN2A, DNTTIP2, MOXD1, DPP8, PRKAB2, DNAJB9, TMEM117, ITFG1, COPS7A, FOCAD, DTX3L, FBXO30, KIAA1217, ACSL4, CPN1, SNX3, MYOC, AGFG1, DUSP3, SATB1, LRRK2, ALKBH4, FURIN, ME1, ST3GAL6, CD86, DENND5A, CAND2, RNF14, RPS12, PHOSPHO1, FGL2, PTP4A3, WDTC1, TMEM255A, ANKRD29, SRL, TNFRSF11B, SNAP47, RAB19, JADE2, BTG2, PDE4B, TGM4, GYG1, SAMD8, TOB1, ERBB4, COMP, PSD3, SLCO2A1, OCSTAMP, TNNC2, PLCD4, PLPP7, SBF2, PGM1, SYNPO, SETD7, MAN2A2, SIMC1, HERC4, ADIPOR2, SIK2, ANKRD1, PSMD4, CLIC5, PARK7, TMCC2, FLII, POLR3A, CCDC124, GCH1, ACYP2, BRI3, TAPBPL, ALPK1, ASIC1, RASGRF1, HRH4, KDM8, KCNQ1, LRRC20, STK11, CRIPT, LARP1B, AK3, MAFA, WNK2, ADORA2B, FRMD5, KYAT3, OBSCN, TBC1D8B, CRTAM, BAIAP2, KLHL34, PLA2G15, MYOCD, DGAT2, F8, COG1, ARL15, MGAT4B, MVK, DEPTOR, ZNHIT3, ACOX2, SLC25A30, KIAA0232, DPP9, NAMPT, TMEM183A, TRIP12, LPCAT2, GRB10, WWP1, TAB2, CTPS1, OTUD3, ABCC9, UBAC1, IL7R, MORN5, KCNA3, PDP1, PRSS23, TNNT3, GLO1, SOCS3, ATP7A, PPIL1, FHIP2A, FOLH1, GPR157, HAGH, AAMDC, NF2, AMFR, GPI, TRAF2, GDA, HBEGF, MRPL18, DYNC1H1, NT5DC2, SUGT1, SH2B2, SPNS2, FAR1, SESN1, MFNG, BMAL1, PIK3R6, ERAP1, FNIP1, FEM1A, MYBPH, CMKLR1, AOX1, PTPRC, RPL3L, TPM3, ALPK3, CA2, TECPR2, PPP1R3A, CREBRF, USP24, ARIH2, FUNDC2, POLL, CNST, NRGN, ZFYVE1, NRSN1, SLC26A5, KLHL30, UCP3, PIKFYVE, TDRKH, RNF144B, PSME4, ABHD5, YY1, KCNJ12, CETP, IL15, ST6GAL1, JPH1, ATP6V0C, FAM120B, HADH, MID1IP1, MTCL1, NDEL1, DMRTB1, CDKN1A, GANC, DPP7, MEMO1, RMC1, FBXW11, ASB15, OTOA, SUOX, HSPB8, CD83, CHMP7, SLC4A11, HBP1, MYPN, SESN2, CDH13, CDIP1, CASC3, LGALS3, PRKCQ, TMEM245, UBE2B, P2RX7, MYC, GIT1, GADL1, CERT1, CACNG1, ZNF706, ARHGAP29, MTMR3, RPS27L, SNAP29, KLHL31, UBE3C, HPX, MSS51, NAAA, IFRD1, EYA4, MYD88, ARID4B, CEBPD, PCMTD1, CIITA, TIFA, PTP4A2, CHCHD2, PAQR7, PLA2G7, SLC8A1, IRF8, CCND3, PRKAG3, SORT1, CCNG1, PRKAA2, NOCT, TINAG, MTMR1, FRY, FOSL2, OSTC, RHOQ, POU2F1, A4GALT, SLC25A39, JMJD6, PPP1R3C, PKD1, PPP3CA, UNC45B, ANKRD9, FBXO31, ATP1A1, SOS2, POPDC1, REX1BD, MON1A, KPNA5, FOXG1, NTMT2, STXBP5L, HCLS1, GBGT1, MAK, PTPRB, PIGY, CD3E, OARD1, SCN4A, CYSTM1, BFSP1, KCNE3, SMCR8, NMRK1, TNNI2, C9orf72, NAPEPLD, PHKB, DOP1A, RGN, USP13, NAB2, OPTN, UHMK1, PTCD3, PCMTD2, CD8A, ZZEF1, PRDX3, NYX, RHEB, HSPA8, MYL1, HHIPL2, CEP97, MTRF1, EIF4G2, ATP1B4, ASPA, VPS54, UBE2G1, FBP2, SH3BP1, TRIM54, SLCO5A1, SLC25A3, CKMT2, PPM1J, USP25, FAM13A, CISD1, ACAD10, PLEKHM3, ELL, ARFGAP2, JKAMP, PPP1R7, IL2RB, FHOD3, RXRA, EGLN1, GRAMD2A, C1QA, SLC2A12, NRXN1, OPN4, RGS1, COXFA4L3, C1S, THAP1, PPA2, DNAJA1

Column: 12864_2022_8525_MOESM6_ESM.xlsx-profile16_circRNA-Unnamed_26
Caption: We investigated the DE-mRNAs in breast muscle at E12, E17, D1, D14, D5**6**  Additional file 6: Table S6. The circRNAs and mRNAs identified in profile 16
Genes (53): HSPG2, CCDC25, DCUN1D2, WWP1, KIF1B, AP1S2, PUDP, STX8, RIMBP2, SLC36A4, MEF2A, FKBP5, CDC42BPA, CBFB, ATG14, MPPED2, CASZ1, ITSN2, DCUN1D4, RTN4, GPD2, CTDSPL, ZNF276, VWA8, RABGAP1L, R3HDM4, REXO1, LRBA, SETD3, TBC1D4, RBFOX2, YBX3, ARID1B, SMARCA2, SVIL, RYR3, SCRIB, HOMER1, GOLGA4, PLEKHG4, TAF8, BMPER, MAST4, GSK3B, TAPT1, P4HA2, HADHB, SMAD1, YBX1, GCH1, DEPTOR, ELF2, MAPK9

Column: 12864_2022_8525_MOESM7_ESM.xlsx-profile14_mRNA-Unnamed_10
Caption: We investigated the DE-mRNAs in breast muscle at E12, E1**7**  Additional file 7: Table S7. The circRNAs and mRNAs identified in profile 14
Genes (531): ZNF207, CUL5, LIG3, TBX2, DUSP26, ENPP4, NALF2, SDC3, NTAN1, FRMD4A, PTPRM, AGTR2, CTDSPL2, CDC14B, RPL37, FRMPD3, PCMT1, SIPA1L2, LIFR, CHD5, UGDH, WDR53, DRAM2, MYF5, NSFL1C, MPRIP, GPR146, PHLDA2, LAMP5, SRSF3, TAF8, MECOM, FMNL2, ISM1, LRRC7, DYNC1I1, PALM, TRIM36, ITSN1, NRXN1, PEX11G, CHST7, CAPZB, MAD2L2, SCAF4, LOX, CACHD1, CSRP3, HLF, MSN, OLFM1, PLPPR1, ZNF704, LRRC58, FEZ1, DCT, CLIP2, RHOB, GTPBP1, ADGRG1, CREBL2, MORN4, CCT8, MAD2L1, SACM1L, WIPI2, NT5C2, SLC25A29, SRRM1, COL12A1, LAMC1, KLHL41, WNK2, KCNJ5, RSU1, PRDM15, ELAVL4, CDK2AP1, CACNA1C, PTPRQ, CSRNP3, NRP1, GPX7, ATP2B2, AUTS2, ZBTB2, MYH9, ADAM11, SOAT1, BCS1L, SGMS1, KLF6, PDGFA, EIF3K, RUSC2, WT1, FLT4, ADAMTS15, PNRC1, C11orf16, SMYD2, CDO1, ACSBG1, ADAMTSL3, HNRNPR, LPL, RSBN1L, PACC1, FGB, FAT3, SPECC1, ADAM23, EMP1, ITGB8, SLC16A12, KEL, HTR3A, ANXA6, PNRC2, MAP3K8, EEPD1, VIL1, ARMC2, DDA1, NPR2, BIRC6, CDC14A, SERTAD2, PPID, ARMC3, PCDHGC3, PCDH15, FOXN3, AEBP1, PCDH12, SNN, SPART, SLAIN2, TFAM, XIRP1, NBEAL1, ABCD4, CDH20, GLMN, PCCB, FLOT2, PCDH9, CRTC1, UBE2J2, HIP1, CITED2, TGFBI, RGS3, ASB18, ASAP1, SCG2, BRD1, ALKBH2, GRIN3A, RIPK2, SOX18, ADAMTS20, TP53I11, GLI2, FZD4, CSPG4, CDC42BPA, BCAR1, FGFR3, DHRS3, PDIA5, CCP110, CPEB2, SLC35A1, ARID5B, NINJ1, ZC3H12B, LMBR1L, ARNT, APOLD1, PCMTD2, SRBD1, INTS12, GREB1L, KIRREL3, SERINC3, MID2, FRZB, ELFN1, GPR75, BAALC, PKD1, GPRC5C, H1-0, CREB5, NDUFS2, LVRN, B4GALT4, TMEM200A, KRT12, ITGB6, SORCS3, MED13L, LRTOMT, RIMS1, SLU7, UPF2, TJP1, INSC, SAP130, RAB27A, TET1, LRRFIP2, EIF1B, ARHGEF10, TNS1, ANXA2, TAX1BP3, CAPS2, ANGPTL7, LIN28B, TBP, EDEM2, CADM1, RORA, EML4, ROBO1, STXBP5L, SIK3, ADCY5, PPM1M, BAHCC1, SSR2, DOCK3, SERTAD4, JUP, RPTOR, HEY1, IL11RA, SGPP1, COL4A5, TMEM215, CAST, ELOVL7, CPSF6, BCAN, ST3GAL3, MTOR, PER2, OAF, MLXIP, CMKLR2, ELL2, REXO2, QRICH1, ACTG2, CCND1, TAFA5, TLE3, TMC6, PLPPR3, AKT3, JAM2, BSG, MYO1A, VEGFA, RND3, KANK1, CNOT2, RASL10B, UTS2R, CTSK, WFDC1, DENND1A, XRCC6, SKA2, HERC4, CBFB, SDHB, LFNG, MAST4, ZFP36L2, PPP2R2B, MYBPC1, REM1, SIRAL1, EIF5, JCAD, IRF2BP2, MSANTD1, PDGFRB, OPCML, PPIP5K2, CD2AP, TANGO2, SDC2, OSBPL8, ENDOD1, USH1C, CAMK1D, SCUBE2, SEMA3G, OLFML2B, FITM2, HMGCS2, CRLF1, IQCH, TMEM63B, RDH10, TUB, ALDH1A3, EMP2, LRRC59, PID1, PFKFB4, GIGYF2, TCF7L2, GNB1, RASD1, RFTN2, STX1A, ADGRL2, COL25A1, BUB3, DLG5, TGFBR3, CRTAC1, DIPK1B, WDR44, HNRNPA2B1, ABCA1, PRKD1, ETS2, KCNA4, COL6A1, SERPINE2, TMC1, PHF14, PLCD3, TFB1M, NPTX2, KCNIP1, LONRF2, TNFRSF1A, GCLC, NBAS, PTPRF, CADPS2, TSPO2, YJU2, CARMIL1, CSPG5, CNTN4, CDKL2, MICU3, AMPD3, SLAIN1, AGRN, FARS2, SRCIN1, SLC39A6, ARHGAP40, PYGO1, WWC1, VSIG10, FNIP2, PACSIN2, EPHA5, AMMECR1L, LDB2, REG4, DAB2IP, AXDND1, PCDH19, SUSD1, KLF11, RXFP3, TMEM63C, LDHB, DACH1, PLXDC1, PTPRA, MYO9B, SBNO2, MET, KCNK9, VWA1, FAM110C, CA10, IL1RAPL1, CAMK2A, SLC30A7, NMRK1, ATP11B, CCNDBP1, EIF3H, PABPC1, SALL1, TIMP3, YBX1, FHL1, NHSL2, EIF4E2, HDX, PTPRN, JAK1, LRSAM1, TET2, LTBP2, ZFAND6, NRBP1, LMTK1, MSH4, SYNDIG1L, GMPPB, C6orf62, HTRA3, RPL4, TSC2, SPMIP2, ADAMTS8, GPR85, CILP2, UNC13A, ITSN2, KIAA1958, AHSG, ISYNA1, LOXL1, UNC119, TRPS1, ABHD12, PLXNA4, CCN2, FAM43A, PRDM8, STAT2, TULP4, CD93, SLC6A14, MAP1S, ETFA, GRIN2A, IGF1R, DDOST, PIK3C3, NTRK2, TFG, TCF3, AFDN, CSRNP1, PRDM2, NCAM1, PRKG1, ZDHHC20, ANPEP, FOXP1, NRP2, CTCF, PTGER3, GP1BB, SLC39A10, ADAMTS1, LSM14B, RET, PCSK1, PSMC3IP, ITGA9, SCN3B, NID1, MCM5, ZNF609, IPO13, UBE2I, PLPP2, SCN8A, MYCBP2, TPST1, CLDN5, POFUT4, ATIC, COG1, TEAD4, EFEMP1, PTPN13, MAGI1, SP1, SGSM1, SDC4, BCAS1, FBXO15, ZSWIM7, THBD, RNF13, RAI1, FRMD6, PLEKHD1, CDH23, FHOD3, FANCA, LARP6, KBTBD11, LAMA2, TSPAN18, HAPLN3, USP33, FAM81A, GORASP2, FKBP3, ABCC8, FAM13A, CDC37L1, BCL6, KIF24, ESM1, MAP3K7CL, GPC5, PGAP2, FOXO6, LZTS3, PPFIA2, RNF19A, MBNL3, SLC1A2, RASD2, SPRY2, C2CD2L, KLHDC1, PRKG2, NFKBIA, SLC25A47

Column: 12864_2022_8525_MOESM3_ESM.xlsx-E17VSE12-Unnamed_19
Caption: for RNA sequencing after rRNA-depletion and RNase R treatment. For RNA-seq, a total of 1,**3**  Additional file 3: Table S3. The differentially expressed circRNAs
Genes (305): AKAP6, MICU1, AAGAB, GAMT, PIBF1, IGDCC3, ANK3, PTBP2, ANK2, FBXW4, CLASP2, RIMS1, TIGAR, MADD, HOMER1, MLIP, GPATCH8, ANO1, UBR4, PSME4, TEAD1, PARD3B, COQ8A, FGFR2, CPEB3, SPTB, DOCK10, MYOM3, EPHA5, AGPS, ARHGAP10, STAG1, PGM2L1, YBX1, MAP4K4, TENM3, SIPA1L2, KATNA1, BEND5, FDX1, SGCG, SNX25, MAPKAP1, SIK3, NFATC1, STS, CEP350, PIAS1, MRAS, FBLN1, SETBP1, SEMA3B, TMTC2, PLA2G4A, UGGT1, MED27, GADL1, FKBP5, DSCAML1, RALBP1, TTI2, PXYLP1, CSNK2A2, PIP5K1B, PDE7B, HDAC9, AMPD3, GAS2, SMARCA2, ADK, RTN4, INPP5A, CLEC19A, KLHL5, PPP2R3A, ADAM12, ANOS1, FGGY, SEMA6D, LHX1, ASB7, ARPP21, XPO4, SGCD, POLA1, MAST2, PPFIBP2, ETFA, CTIF, ENTREP2, LOXL2, TAMM41, TMEM132C, TRPS1, LRP12, NRP2, MYO9B, DOCK1, SBF2, GCN1, ITGA6, ADAMTS9, FOXP1, PHF10, SMG6, TRIO, CALN1, GBE1, TRERF1, ACTA1, SLIT3, ALKBH8, INTS1, COBLL1, CERS6, TNRC6A, SCAP, AGO3, NR2F2, PGM5, ST3GAL3, PCDH17, ADGRL3, AMOT, COP1, TEX14, HECW1, MYOM2, EIF4G2, PHF20, TNNI1, NAALADL2, WWOX, FNDC1, LTBP1, EGFL6, WDPCP, COPA, RIF1, PTAR1, ST8SIA2, DTNA, FNDC3A, CACHD1, MCM3, SUCO, PRIM2, MPPED2, HYCC2, COL19A1, DCUN1D2, AMOTL1, MVB12B, CSNK1A1, SRGAP1, RBFOX2, MARCHF5, PPM1B, RINT1, RPS4X, ANTXR1, EBF2, UXS1, EXOC6B, MTBP, DOT1L, ZNF536, GPD2, GNAS, DGKI, DMD, ADAMTS17, ARHGAP31, DENND2C, FOXK2, TTC28, ABCC8, CRIM1, TTBK1, NCKIPSD, WNK2, ZNF512B, LRP5, TMEM255A, VILL, IREB2, MOGAT1, EFL1, FRMD4B, SEMA5B, ZDHHC7, OIT3, SETD3, RYR2, RASAL2, CADM1, STRN, LMO7, LAPTM4B, PRKCQ, TBC1D5, TTLL7, ITSN2, PARD3, EYA1, PLXNA1, AGBL1, LONP2, ST7, CCDC91, PLEKHA7, MIDN, CCNB2, GSTK1, RNF217, FAM185A, PTPRT, RIMBP2, WWP1, SLC9A9, FHOD3, MYO7A, MACF1, MIB1, ME3, JADE3, RUNX1T1, SLC44A1, MRPL13, MAD1L1, NAA35, MYO1D, ADAM33, NR3C1, KANSL1, CYFIP1, SEMA5A, KHDC4, ADCY2, RAPGEF5, ZNF385B, INPP5B, AKT3, PLPP1, MEF2A, REXO1, PUDP, PACS2, TMOD3, TBC1D4, CABIN1, REV3L, PLPPR5, RNF150, PCDH19, MAPK1, ERCC8, PACRG, SLC49A4, ERBB4, MYO16, KHDRBS3, CAPN5, TAF8, SVIL, NIBAN1, PRR5, TULP4, EGF, PGBD5, ARHGEF10L, PPP2R2C, SLC22A16, DISC1, ST6GAL2, GPHN, ADCY5, P4HA2, RSBN1, MYL1, FSTL4, PCNX1, SMC6, MAPK9, MKLN1, CTNNA3, BCAS3, ZNF618, TRAK2, SCAPER, MTFR1, KIAA1217, TMEM209, CASZ1, MAP3K20, METRNL, NOX4, HSPG2, MBOAT1, TSPOAP1, BRWD3, GLIS1, OSBP2, GATM, CDK19

Column: 12864_2022_8525_MOESM3_ESM.xlsx-D1VSE12-Unnamed_19
Caption: for RNA sequencing after rRNA-depletion and RNase R treatment. For RNA-seq, a total of 1,**3**  Additional file 3: Table S3. The differentially expressed circRNAs
Genes (469): GPATCH8, SPOCK3, DACH2, KLHL15, HECA, ARID1B, RIC1, TTLL7, MTMR4, CCNY, ITGA6, PPM1A, HEATR1, CEP350, SLCO3A1, ABI2, NT5DC3, SEMA6D, TOP1MT, EIF4G2, AGO3, DAGLA, CPEB3, MIDN, AGPS, ARHGAP10, FBXO32, NEMF, SF3A3, GOLGA4, TIGAR, LAPTM4B, EGF, TRPS1, SESN1, LCMT2, EEA1, GSK3B, MYO9B, OSBP2, GBE1, PDGFC, PLPPR5, ERBB3, CLASP2, AMOTL1, ZDHHC14, ZDHHC7, YBX3, TEX14, ME3, TRAF4, ANK3, MAOA, CEP57, DAB2IP, ERBB4, RNPS1, TNNI1, ASB7, GMPR, ADAMTS17, NCK2, EBF2, FLVCR2, ZPR1, ZNF536, PPP2R3A, EFNB1, PPP3CA, ZNF276, PIEZO1, MAMLD1, ENOX1, NPAS3, TTC39C, HOMER1, TMTC1, CDKL5, MED12L, SCAPER, SNX10, NOX4, VILL, CCDC25, KLHDC2, NCOR2, DCUN1D2, SIPA1L2, WWP1, LRP6, SEC31A, ARHGAP21, NFYC, ADGRA1, CLIP2, PGM5, EPB41L3, ILF2, CDK17, FNIP1, PACRG, SPRED2, ANK2, VEGFC, PXYLP1, ADAM12, SPSB1, ACOT7, DISC1, TMCC1, ANTXR1, LMO7, NBEAL1, PTPRS, WWC3, ZNF827, LAMA2, NPRL3, ACACA, TMEM209, MAP3K14, ZBTB46, INTS1, CADM1, FSTL4, RALBP1, GALNT9, ZNF618, MGAT4A, NR2F2, CTBP1, ITGA3, MAP3K15, CAPZB, GATM, KCNQ5, TNFAIP6, PIAS1, BEND5, CCNT2, RAPGEF3, PM20D2, CLEC19A, SLC4A4, GCN1, FKBP5, SPTB, GREB1L, CDC42BPA, PACS2, DYSF, ENPP1, FANCM, FRY, DCUN1D4, SMARCA2, VEZT, CD2AP, EGFL6, RIMS1, LOXL2, RHOA, BRWD3, PHF20, NDFIP2, ATRNL1, TNRC6A, SEPTIN9, JADE3, RIMBP2, EXOC6, SZT2, CLCN4, TCEA2, CDC5L, FAT3, PPP3CB, FRMPD4, MTHFD1L, HAPSTR1, MLIP, CACNA2D1, PTPN21, AKR1B1, LRRC2, ACSL1, EBF3, PHF3, ZNF512B, PLEKHG4, PUDP, PARD3B, DOCK10, FHOD3, C2CD3, FAM53A, ST6GAL2, ATP6V1C1, SGCD, VWA8, EXOC4, MBNL3, OBSL1, ABCC4, MLLT10, FGFR2, XRCC4, PTPRT, ZHX3, FGFR1, RABL6, PXDNL, PTGES3, NIBAN1, CCT6A, PLPP1, FLNB, WAPL, CEP85L, MSH4, CHSY1, UBE2D2, PPP1R16B, ST8SIA2, IGF2BP3, ADAMTS9, MVB12B, PSME4, MAP3K20, DSCAML1, CEP128, TCF12, CLOCK, TRERF1, NUP98, BTAF1, RAB31, PLA2R1, DPY19L4, SEMA3B, SLIT3, FBLN1, SLC25A3, ADGRA3, LPP, YBX1, TNFRSF19, TBC1D4, TMTC2, ARSB, MYO16, RIPK2, CTNNA3, GPHN, NR3C1, CACNA1C, PIK3C3, MYO7A, PLEKHM1, KHDRBS3, LRBA, PLA2G4A, RC3H1, TRA2B, ERCC8, COL5A1, FARS2, CACHD1, CSNK1A1, RPL22L1, ADK, KMT2E, HDAC9, METRNL, GCH1, MYOM2, MTFR1, TNRC6C, GNAS, EEFSEC, MCM3, TNPO3, POC1A, TSPOAP1, ACTA1, CSNK2A2, ADCY2, DLGAP2, PTPRM, TTC28, FER, HMBOX1, AP5M1, PNPLA7, EYA4, EXOSC10, EXOC6B, LPAR1, EPHA3, FSTL1, ADPRHL1, CLASP1, CIB2, SVIL, REXO1, SLC7A6, PODXL2, CBFB, PDE7B, RIF1, USP28, SPTLC2, NOTCH1, GLI3, MON2, IGDCC3, BABAM2, COPA, SELENOI, SLC44A1, ANKIB1, UXS1, COP1, MEF2A, AP1S2, PIP5K1A, KITLG, TLK1, WNK2, LARGE1, DOT1L, RPL7A, TKT, P4HA2, THOC1, KIAA1217, MYO9A, COQ6, ARPP21, SLCO4A1, SLC8A3, ALG6, MINDY4, TNNT3, VPS35L, NAA35, SCRIB, LUZP2, NCKIPSD, CDC14A, YWHAE, PLXNA1, TMEM94, CALN1, TMEM132C, ANO1, WRNIP1, SAXO6, MCC, SBF2, TAF8, BMPER, DMD, AGTPBP1, NRP2, KANSL1, PLXNA2, ITSN1, TXNDC9, HSPG2, SIK3, TEAD1, ATF7IP, NR2F1, QKI, DGKH, PPP2R2C, LIMCH1, WDPCP, MKNK2, PLXNA4, CASKIN2, PRIM2, LTBP1, IGF1R, RAPGEF2, EYA1, MAST2, SUCO, SPG11, TRAPPC9, TENM3, CHEK1, SNTG1, R3HDM4, VPS13D, FGFRL1, PIP5K1B, HECW1, MALT1, CCND1, HADHB, INPP5B, CARD19, LPCAT1, ERLEC1, HYCC2, NOTCH2, LRIG3, PPM1B, PGBD5, RBFOX1, RALGPS2, MCTP1, GAS2, PHLDB1, RABGAP1L, FOLH1, MARCHF5, USP3, LRP5, STK3, ZNF385B, PPFIBP2, SNTG2, MYOM1, AP1G1, NALCN, DTNA, BANP, NCAM1, ACVR1B, PRR5, SESTD1, GPD2, PDS5B, CDIN1, WDR81, CDK13, WWOX, TPM3, SEC23B, DOK5, OIT3, UGGT1, CASK, MYO18B, ITSN2, MIB1, MAPKAP1, CTDSPL, SCN4A, SERBP1, MYO18A, SLCO2B1, ADGRL3, SPRED1, ST3GAL3, MPPED2, SMG6, EDC3, VWF, DGKI, CDK19, CHN2, CCDC91, ETFA, GRIN2A

Column: 12864_2022_8525_MOESM3_ESM.xlsx-D1VSE17-Unnamed_19
Caption: for RNA sequencing after rRNA-depletion and RNase R treatment. For RNA-seq, a total of 1,**3**  Additional file 3: Table S3. The differentially expressed circRNAs
Genes (322): FTO, SNTB1, ACACA, MAD1L1, SEC23B, WDR48, CPEB3, USP3, SLC8A3, FGFR1, RYR2, HDAC2, MSH4, SCAPER, IFT38, PKHD1, ANO1, FGFR2, PIBF1, TRAPPC9, LPCAT1, DTNA, ACVR2A, ZPR1, WDR81, TMEM63A, LIMCH1, FHOD3, RPAP1, LRP6, DYSF, EYA1, LCORL, SMC6, FANCM, CTIF, VPS13D, CACNA2D1, CELSR1, CUL2, GAB1, SWAP70, EPC1, DPY19L4, SEC31A, PDGFC, PDS5B, WWP1, ROPN1L, SLC12A2, MCM3, PLXNA2, EXOC6B, IQGAP1, SZT2, ROR1, TRPS1, COP1, VWA8, COL19A1, ARHGEF10L, RPL7A, FBXL4, GCH1, EXOC4, FKBP5, PODXL2, RABGAP1L, MSANTD2, ATP6V1C1, PHTF2, CRIM1, KITLG, EPB41L3, ARHGAP10, SLCO2B1, TBC1D8, PPP3CA, REXO1, CEP85L, GADL1, AKT3, JAZF1, TCF12, ERC1, COL14A1, MSRB3, SUFU, TNFRSF19, RASAL2, MAPKAP1, BABAM2, SPRED2, OGFOD3, MAP3K15, SCN4A, SPTLC2, RBFOX2, TNNT3, RAB31, UNC13B, PCNX1, MAPK15, PARD3, PHKA1, SPSB1, SLCO3A1, DMD, RSBN1L, PEX14, FLVCR2, CTNNA3, AGTPBP1, OSTM1, PTGES3, MIPOL1, ABCC4, RMC1, ACVR1B, YTHDF3, CERS6, GALNT16, NAALADL2, GPATCH8, TMTC2, PPFIBP2, PLEKHM1, MINDY4, SEMA5A, ATF7IP, SPPL3, CEP350, NPRL3, SELENOI, FGFRL1, RALGPS2, VEGFC, SEMA3B, CNOT1, C2CD2L, ESRRG, PNPLA7, FAM53A, RAPGEF2, YWHAE, TTC7B, WNK2, NAV3, LDLRAD3, HADHB, TNPO3, XRCC4, EDC3, MYOM3, RAPGEF3, THOC1, CDKL5, LAMA2, AKR1B1, AP1S2, SMG6, CACNA1C, ERLEC1, FBXW4, NBEAL2, LCMT2, PDE7B, CLASP1, FDX1, GRIP2, SIPA1L2, NOTCH2, PLEKHA7, ARSB, FAF1, FBXO32, NTRK3, RAPGEF5, STK39, DCUN1D4, SMARCA2, EBF3, RCBTB1, EEPD1, COL20A1, DLGAP2, SNX10, BCAS3, KIRREL3, KATNIP, TRAF4, MBOAT1, TMTC1, ASXL2, EFNB1, COQ6, NPAS3, KLHL15, EYA4, KDM2B, MED27, LHX1, FAM13B, KARS1, MACF1, C2CD2, PARD3B, DOCK1, GPD2, ABI3BP, CD2AP, MLLT3, SETBP1, MALT1, CCT6A, CDK10, MAOA, PIP5K1A, ADAM12, ACOT7, GSTK1, CEP170, ADAMTS19, PFKFB4, BZW2, CDK17, FREM2, PACRG, KHDRBS3, SRGAP1, MICU1, GPATCH2, GREB1L, GIGYF2, PIK3C2A, ACVR2B, FOLH1, ANTXR1, CASK, ADAMTS17, KCNQ5, CCNT2, SMAD1, SUCO, PLPP1, LARGE1, CHEK1, ADGRL3, MED13, THSD7B, MARCHF5, FANCD2, SLC22A16, AP3B1, TMEM245, TOP1MT, FBXW7, EPHA3, UGGT1, MIPEP, GOLGA4, SP3, HECW1, PLXNA1, NT5DC3, ELF2, NCAM1, EYA2, RASA3, PLA2R1, PTPRS, OPTN, ARID1B, MON2, MKNK2, SCRIB, ST6GALNAC3, PIEZO1, APBB2, STK3, DOT1L, TKT, TP63, TNRC6A, MYL1, TAF8, RBFOX1, SESN1, DSCAML1, CBFB, USP34, KDM4C, MTBP, XPO6, PGM2L1, NOX4, CARD19, PRIM2, TULP4, MYCBP2, R3HDM4, SAXO6, MYO9A, ECHDC1, ANK2, PLXDC2, ANK3, NOTCH1, KANSL1, MRRF, PRKAR1B, MVB12B, PRPF3, PTPRM, ARNT2, MYO16, ZNF276, ME3, NR2F2, ST3GAL3, DEPTOR, CHN1

Column: 12864_2022_8525_MOESM3_ESM.xlsx-D14VSD1-Unnamed_19
Caption: for RNA sequencing after rRNA-depletion and RNase R treatment. For RNA-seq, a total of 1,**3**  Additional file 3: Table S3. The differentially expressed circRNAs
Genes (1324): RABGAP1L, WAPL, SASH1, ITSN2, PSMC3, INTS7, PPP2R2C, PNISR, ARVCF, SDHB, MTIF2, ATP1B3, SNTG2, VPS13C, ATP11B, KTN1, ERC1, ARID5B, BTBD9, CDKAL1, C2CD3, AGBL1, PBX1, RBFOX1, ABI2, ITGB8, ADGRA1, PFKFB4, SPG7, TMTC1, PAG1, MICU3, ZDHHC3, HECA, FARS2, RNF166, REPS1, SMOX, AGO3, EPHA3, PRKD1, INTS8, SYNE2, COBLL1, VWA8, CLEC19A, EDC3, RNF220, CREB5, SIPA1L2, HSPD1, ARHGAP12, YWHAE, GBF1, SLC23A2, DYM, MLLT3, FAF1, POLR1A, ZNF423, TMEM161B, AUH, CABIN1, PHLDB2, PTEN, MARCHF6, RALGAPA1, CLIP4, RSBN1, CSNK1A1, SBF1, PDS5B, EGF, ENG, SUCLG2, SIK3, HECW2, ABCA1, ENOX2, CDC42SE2, THSD7B, SCN4A, LEMD3, PLEKHM3, WWOX, GLI3, MLXIP, MAPK1, VPS13A, IGF2BP3, SEC24C, LAMP1, MAP4K3, PRIM2, GPALPP1, SUPT3H, MTM1, INSC, USP34, PCYT2, VCL, MACF1, JMJD1C, INTS13, SMAP1, RSL1D1, TRERF1, MYBPC1, CEP170, SETD2, STIM1, LMBRD1, PHLDB1, SLC16A10, SLC49A4, ECHDC1, MNAT1, RPTOR, JOSD1, ADAM12, VAC14, LUZP2, NEK7, ILF2, CERK, VMP1, TJP1, XPO1, MAPT, ARID2, XPR1, CCNY, UBE2D2, ZFAT, ARMH3, PTK2, BIRC6, APPL1, GPD2, STT3B, BTAF1, SVEP1, GRIP2, TRA2A, DCBLD2, CLASP2, PUM2, IDE, RSRC1, SLC15A4, MYO18B, ACTN2, MED23, ZNF592, EYA1, IL1RAPL1, COL20A1, POLA1, NUB1, ANK3, CDYL2, CACHD1, SLC25A3, DERA, VPS11, YAP1, SELENOS, NPHP3, QRICH1, A2ML1, MYSM1, C1orf21, MAP3K13, ADK, ZNF827, NRBP1, MDGA1, SCAF4, GDE1, FGFR1, SH2D4B, NPRL3, VLDLR, ZBTB46, RBM5, TNNI1, KLHL13, CREBBP, OSBP2, MSANTD2, ILKAP, CSNK1G1, NIN, NECTIN3, FNDC3B, POC1A, DHX30, FDFT1, FRA10AC1, ANO1, SHOC2, TENM3, DIS3L2, ADAMTS17, MAPK8, JADE3, FBXW5, ZNF362, IFT122, ARNT, UBE3D, FBXW4, SUGCT, LPP, CPEB3, FBXL4, EDC4, KCNC2, MYOM1, PROX1, CGNL1, MITF, ZFPM2, MYO9A, FBN1, LCLAT1, MPPED2, NFYC, COL5A1, MAN2A1, C6orf62, SEPTIN11, HGF, GARNL3, MAMLD1, SLC2A13, SEC24D, SLC36A4, SESN2, ZNF292, GRM8, MARK1, SOS2, ZNF462, NPAS3, RCAN2, GALNT10, RB1CC1, FMNL2, PPCDC, DUSP7, SEC24A, GATAD2A, PPP2R3A, LDB2, PGBD5, RNPS1, MEGF10, FOLH1, MLIP, FTO, DHX15, TCP11L2, ULK1, APBB2, SWAP70, GMPR, RGS20, RRAGD, CACNA2D1, EFCC1, FGGY, SBF2, MNT, ITPR1, PRKN, WDR11, MKNK2, ADGRA3, ST8SIA4, DPYD, ITGB5, MCAM, UBP1, CEP128, KDM4C, UBE2I, SMC6, ACVR1B, AMOT, NCKAP1, LRP5, JAG2, NEO1, NEMF, LCORL, PIEZO1, TBC1D14, ATF2, NCOA1, DCUN1D4, HERC2, SMARCC1, CAP2, MAML3, NBAS, SNX24, USP3, WRNIP1, CROT, PTGFRN, BCLAF1, NCAM1, VAT1L, SLC66A2, FAM120A, STS, SPEN, TLK1, MANF, NAPRT, AGTPBP1, LARP4B, DCX, MIDN, OSBPL8, TTLL5, SETBP1, HMGXB3, SORCS2, DACH1, PTPRD, MCM3, CEP85L, MPP7, ATRN, PTPRE, EPAS1, SLC9A9, FGF12, LRIG3, MYOZ2, ZDHHC13, AGL, SDK2, RNF38, USP24, HERPUD2, SULF1, EPHB2, URB2, FGD5, REL, MAP3K14, LTBP1, NDFIP2, SPAG9, ARPP21, LRRC2, FOXP1, PCGF5, SUCO, RMC1, ADAMTS9, ARHGAP21, CAMK1D, APBA1, PTBP2, AP1S2, SMARCA2, CPSF6, EYA2, TNFRSF1A, CACNA1C, SNTG1, SBNO2, SNX13, FAR2, TIMM44, NAMPT, SOX5, INTS1, MAP3K9, TUT4, GRB10, P4HA1, MAPKAP1, DAB2IP, PDE5A, FBN2, RNF13, MTSS1, DGKI, PRELID1, USP7, FNBP1, COG5, GLI2, TGFBR3, PHIP, PPIB, PXDNL, MPPED1, KMT2E, SEC31A, ADAM17, MBNL3, ADPRHL1, PEX14, ENOX1, GALNT17, UVRAG, NLN, MTPN, DEPTOR, PLXDC2, RSL24D1, INTS6, HPCAL1, RIMS1, OFD1, ERBB3, KIZ, MCF2, RCOR3, GABRB2, EFR3A, ZNF236, PTPN13, SLC25A21, AFTPH, TWF1, ATP10D, PLEKHG4, ALKBH8, BTBD6, SCAMP1, TCF12, ACVR2A, RARS2, PIAS1, MMAA, CHEK1, BABAM2, COBL, EHMT1, HHIP, PTPRF, ABCC5, MOB2, SSBP2, KIF1B, MMUT, PKM, ATP6V1C1, SLC22A23, MAP3K5, MYOM2, STIM2, AQR, MYOM3, CNOT4, IRF8, PPP3CA, GALNS, SH3PXD2A, ZNHIT6, DOCK9, SKAP2, FARP1, SPTLC2, MYCBP2, SLC45A4, SGCG, PTK7, FAM185A, FANCM, SLCO4A1, KARS1, PRKCE, ZNF385D, LYN, SORT1, FILIP1, TMEM260, PRDM11, PDZRN3, HNRNPA3, HMCN1, FBXL17, CDC14A, TNIK, ITGA9, LSM14A, MBD5, NAV2, GUCY1A2, VEZT, ERLEC1, PLA2R1, TTLL7, POU2F1, NHSL1, EYA4, CYRIB, TNKS, CPQ, SLMAP, LMBR1, SLC4A11, QTMAN, ACOT7, MAN1A1, GRID1, WDR48, INVS, ARMC8, GSK3B, MADD, CTNND2, PDIA5, PPP1R13B, PLOD2, NEGR1, GIGYF2, LMF1, CHID1, DMRT1, KHDRBS1, FRAS1, JAZF1, PPFIBP2, DENND5A, HDAC10, CHCHD6, NT5DC3, WRAP73, HMGB3, QTGAL, FGD3, WDR7, CARS2, CHODL, SYT17, CDON, ASH1L, TANGO2, TSPAN9, TRAK1, FRY, IGFBP3, MTHFD1L, SGK3, ETV1, AP2M1, CHD7, MMP16, CERS6, SMYD1, TIGAR, KREMEN1, NR3C1, CD2AP, ADGRL3, MAP2K4, ZBTB20, ADD3, CDH7, LIMCH1, GATM, STARD3NL, PPP1CB, PRKD3, CHD2, KITLG, ERP44, TRIO, GALNT18, OTUD7B, TNRC18, SMG6, GTF2IRD1, DOCK11, RAI14, RAD23B, BEND5, DOT1L, RNF150, DCAF6, CCDC61, LMO7, DTNA, SLC4A4, WFS1, AP3B1, MLLT10, PACS2, VPS35L, ASPH, BCKDHB, CDK10, PKP4, PHTF2, BANP, PARVB, GLG1, COQ8A, HOMER1, NISCH, NRP2, FOXK2, FAM171A1, HECTD1, PHLPP1, MEF2C, FAM168A, CACUL1, CEP350, TMEM132C, PRKAR1B, MTBP, SFMBT2, FXR1, RAB2A, TMOD3, CCND2, MYO9B, MYEF2, HECW1, RBM6, MAP3K20, GATB, WAC, HSPG2, PTPRT, FEZ1, EPHB6, DAPP1, SVIL, VPS8, HTRA1, TENT4A, EML4, ZDHHC14, RBMS3, PAPPA, ARHGEF26, BCR, RINT1, ZDHHC20, PREX2, TNRC6C, PRRG1, USP15, PGM5, AGO1, MYOCD, CDC42, NRXN1, CPEB4, RPL3, GOLGB1, TTC7A, RAPGEF3, ABCC4, SUPT5H, TET1, DENND2A, RAB31, SMARCD3, SEMA5A, EPB41L3, USP25, UGCG, PHF14, CCDC171, SDCCAG8, MYO18A, LAS1L, INPP4A, MALT1, ACSL1, PHF3, MED13L, UBAC2, PLPP1, NIBAN1, RNF111, CAB39L, SLC10A7, ARHGAP5, SLCO5A1, CDK19, DMD, TMEM245, CDC42BPA, ANKRD44, PHF20, ITGA8, RRN3, DACH2, KIF23, TBC1D8B, KDM3B, PDGFD, RUNX1T1, SESTD1, PIK3C3, BMAL1, PDE8A, DTWD2, KLHL29, WDR43, NCBP1, MELK, LARGE1, AGPAT5, VPS13D, PLA2G4A, BTRC, LOXL2, PARD6G, PALM2AKAP2, SLC7A2, AKAP6, OIT3, ST3GAL3, PPIL2, TIA1, ZBTB16, KCTD5, LANCL2, ATXN10, KRR1, CELSR1, TMEM201, SEMA6D, RFC1, LCOR, FSTL4, NUP98, SPICE1, PPM1B, RAB3GAP1, CARMIL1, RHOA, FUBP1, ZPR1, FKBP4, MAP2K1, CIB2, AGO4, AP3S1, MAP4K5, STX18, CABLES2, ME3, MVB12B, CNOT1, TNS1, EIF2B3, POLR2E, NR2C2, LUC7L2, STK4, RGL1, TTC7B, CREB3L2, ATL2, AMOTL1, EXOSC10, ARHGAP26, MOSPD2, TMCC1, PTAR1, NPAT, FOXN3, IGF1R, TKT, CADM1, DMTF1, OSTM1, PPP4R3A, NR2C1, VEGFC, PPP1R16B, SLC39A11, UBE2G1, PSPC1, DOCK10, AKT3, LHX1, ST8SIA6, COL15A1, FBH1, INTS4, ITGA11, DENND4C, CDK13, MPZL1, PCSK2, LTBP2, WNK2, MARCHF7, SSH2, MON2, TMEM63A, PIP5K1A, DIP2C, PLCB4, EPHA5, SCAPER, CRPPA, MCC, HYCC2, COG6, CLASP1, SNRK, ECE1, DNAJC3, MSH3, IARS1, TAX1BP1, ATRNL1, PHKA1, ZNF516, LCMT2, RPS6KA5, DNAJC1, TAPT1, THRA, PDLIM7, SLC9A7, RASAL2, USP54, PRRC1, BIN1, AFAP1, HEATR1, SEMA3B, ANK2, DDX10, GALNT7, ITGA1, RECK, PLEKHA7, TESK2, TUBGCP6, DOK5, ATM, FNDC3A, GRTP1, GDPD5, ESR1, ARID1B, TJAP1, AGPAT3, ADGRB1, USP28, AFF1, DCN, IFT140, EXOC2, TCF20, ITSN1, CTNNBL1, BMPR1B, THADA, ESRRG, WWP1, GPC6, MED24, CUL2, FHOD3, PPP3CB, PWP1, CYP46A1, WNK1, SLC12A4, CARD19, ARL15, ECPAS, PLEKHA5, BZW2, ROS1, TRPC4AP, GCH1, URB1, TBC1D5, ADAMTS19, TWSG1, MAST2, NFIB, SLC1A2, PWWP2B, ASXL3, FGF18, CDH13, RLF, EXOC5, PTPRS, DISC1, MBNL1, SLC8A3, FGFR2, SCRIB, ZFHX3, TRPS1, ZFAND5, KIRREL3, COP1, AATF, KLHL3, CTDSPL, FAM53A, PLCL1, AASS, PLXNC1, ROCK2, ITPR3, R3HDM1, CASP6, LRRC28, NHLRC3, NOX4, POGLUT2, GTF2H1, HBS1L, PPP6R2, RELCH, YBX1, SNX7, SLC6A6, ABCC8, OBSCN, KANSL1, STAG1, MEF2A, TPST1, ARID1A, IQGAP1, DOCK1, NCKIPSD, SULT4A1, ERBB4, STK16, NF1, RBM20, CHM, HMBOX1, SACS, SPARC, CAMK2G, RIPK2, RIC1, LAMB1, MRPL3, WDR37, SEPTIN8, FOXP2, AAK1, ZNF512B, CHCHD7, EVL, PSD3, SMARCAD1, SRBD1, RNF217, TUBGCP2, TRRAP, ELP3, GADD45A, FDX1, TASP1, PBRM1, GPATCH2, EBF3, SLC44A1, GSTK1, PDGFA, MARK3, CFAP70, CAMTA1, USP6NL, RAP1GDS1, SGCD, PAN3, KLHDC2, PDGFC, ADAMTS20, ILDR2, PKDCC, NFATC1, PIP5K1B, TAB2, ERO1A, CTNNA3, ZZZ3, ARHGAP10, XYLT1, MSH4, HERC3, APP, SETDB1, STAU2, ETFA, CTIF, TBCE, GADL1, SUPT20H, SAXO6, EAF1, CDCA3, EIF4E, SYNCRIP, TCIRG1, STK39, UBR5, DPY19L4, UXS1, DCLRE1C, MKLN1, TEAD1, LRP6, EBF1, MGRN1, CLIP2, PRKCD, TRA2B, NSMAF, CAPZB, EBF2, SAMTOR, VWF, CYFIP1, SNTB1, NAALADL2, MTMR3, CASK, NR3C2, CYP39A1, LAMA2, ACAD11, KIRREL1, TRAPPC9, IQSEC1, HDAC2, ABI3BP, MANEA, PALLD, PLXNA2, MFSD6, FBXW7, PCNX1, EZH2, CCDC91, TNPO1, REV3L, PLXNA1, MEIS1, CEP85, SIL1, NME7, C2CD2L, HDAC9, KDM2B, GAS2, TEX14, ACTA1, ARHGEF10, ZNF536, GXYLT1, FCHSD2, AMBRA1, TPP2, KAT6B, SNX4, MANBA, RARB, TPM3, POLDIP3, GNAS, NFAT5, DENND1A, USP13, JPT1, GBE1, ATF6, CAMK4, RALGPS2, LITAF, ACTC1, SETD3, PRKAR1A, PDZD8, UBE2K, SLC35B3, STX1A, CLOCK, ARFGEF1, COPA, CHRNG, SPG11, TTBK1, TMTC2, HDAC4, LNPK, GREB1L, NBEAL1, ERBIN, CTDP1, SPPL3, ITGA6, TSPAN14, BCL2L13, UBFD1, HACD1, PPP4R1, INPP5A, MARCHF5, AFF4, SELENON, NCAPH, GLCCI1, RALB, SH3KBP1, EPB41L1, PARG, INPP5B, PSME4, SPRED2, PFKFB2, NBR1, CTNNA1, NTRK3, GART, SERINC5, ADCY5, MIB1, WDR81, ATP9A, MOB1B, RIMBP2, TRPC1, RBM33, SCAP, MIPOL1, GRM7, TRPC6, MGAT4A, ITGA3, PPFIBP1, MYO1D, KCNQ5, RBMS1, UTRN, FAM169A, TMEM94, FGFR3, MTMR9, ALDH1L2, LRRC75A, BAP1, CCSER2, SP3, ZNF385B, SAMD11, SDK1, MAP4K4, ATG5, ORC5, RAPGEF5, NUP85, STK3, CACNA2D2, BRF1, ELP1, CTBP1, GNAI2, PPM1A, PIBF1, YTHDF3, VPS41, ABLIM2, EXOC4, RREB1, ARHGEF7, RNF130, PLCD3, FLVCR2, PPHLN1, GORASP2, MED12L, PREP, ADCY2, FSD1L, SUFU, NAV3, ENTREP2, PARD3, MICU1, STK11, ANTXR1, RAF1, OXSR1, NSD1, JAK2, FER, EXOC6B, MAP3K4, TTC39C, UST, GPHN, MAST4, CDC5L, MYO16, RYR2, SRGAP1, HIBADH, MYO7A, MAPRE1, MAP3K15, UPF2, TBC1D22A, ZMYND8, ARB2A, SPR, PCMTD1, EXT1, KLHDC4, MPDZ, C2CD5, CHN2, RB1, B4GALNT3, YPEL2, SYPL2, RASA3, NCK2, UBE2D1, SAMD4A, SEMA6A, HYCC1, ASXL2, SEC16B, SLC39A10, SHPRH, EZH1, AR, BRCA2, INPP4B, RSU1, CSNK2A2, BRAF, MARCHF8, BCAS3, PPM1H, TNS3, ARNT2, TTLL4, ACSS3, RIF1, PRR5, MBOAT2, TMEM209, TAOK1, DGKH, ROR1, PTPRM, FAM76B, LDLRAD3, AP3S2, SOX6, ANKS1B, TSPEAR, FMN2, ENPP1, MBOAT1, LAMP2, HAGH, TNRC6A, HABP4, RPL26, SENP6, KLHL5, RMND1, PLXNA4, KIF26A, FANCB, ATE1, TBP, EFNB1, SLC22A16, NALCN, RSBN1L, NAXD, PKN2, CDKL5, DLGAP4, CTDSPL2, NARS2, PHKB, ADARB1, CDK17, AHCTF1, SERPINH1, KIAA1217, B3GLCT, UTP20, LRRC58, CRTAP, PACRG, RTRAF, PABPC4, NRAP, EPN2, SPTB, PODXL2, MINDY4, SGCE, CRIM1, E4F1, ZHX3, UNC45B
